Source: Rummagene, which extracts columns of genes from supplementary tables. Genes are given as human symbols even where the study used another organism, and not in the table's order.

Genes (201): NOMO2, CREG1, HEXA, PTPRC, SUN2, GLB1, ATP1B3, SORL1, SCARB1, HYOU1, RCN1, AGA, GAPDH, SELL, TTC17, CLN5, OSBP, UBQLN1, GLG1, STT3B, ADAM10, IGF2R, ATP6V0E1, MPO, MANBA, NUP210, HPR, DNASE2, CST7, EFCAB14, LAMP1, AZU1, TMEM87A, CTSC, SPCS3, ITGA4, F11R, ASPH, HLA-B, CD47, NHLRC3, NRROS, CHPF2, CEACAM6, ADGRE2, LMAN2, LAMP2, COLGALT1, MPZL1, CTBS, IL2RG, FUBP1, SERPINA1, NAAA, TPP1, POFUT4, SIGLEC5, SLC44A1, PFN1, GALNS, CLDND1, CLPTM1L, CD55, NOMO1, TMEM131, HSPA13, ITGAX, PLXNB2, PLOD3, ATP6V0A2, M6PR, IFI30, APMAP, STIM1, CLEC12A, MCEMP1, FCAR, SPPL2A, PGAP3, SEMA4A, PCYOX1, PLBD2, TOR1B, P4HA1, CDKN2AIP, LRPAP1, CD33, SIGLEC6, CD68, FKBP7, UBALD1, PRG2, SCARB2, PLD4, TMED9, PRKCSH, SEL1L, ARSB, STT3A, PRTN3, RAB44, CR1, NCLN, CTSL, TMED4, NEMP1, TM2D3, ITGAM, POGLUT3, COQ9, LAMC1, ERO1A, MAN2B2, OGFOD3, EPX, EEF1A1, CALR, ATF2, ANPEP, TNRC6A, PRRC2A, SIRPA, INSR, TSPAN3, HNRNPUL1, CCNK, ATRN, SSR2, PPP2R5D, CAPRIN1, CTSD, MAN2B1, CLPTM1, PSAP, CD63, ALCAM, CD48, CD59, RPN2, LIPA, EDEM3, TOR1AIP1, CD46, TOR1AIP2, RNASE2, APLP2, PTPRJ, POGLUT1, ASAH1, SSR1, TIMP1, PPT1, BST1, CPD, CEACAM1, PIGN, ICAM3, TMEM259, TM9SF3, BST2, DOP1B, HEXB, NOMO3, GAA, ILF3, DPP7, ITGB2, MNDA, PIGT, DNAJB11, TLR9, ACP2, HP, P2RX4, ITGAL, PLAUR, TMEM106B, RNASET2, BSG, TXNDC5, PTPN3, GRN, GUSB, CD44, CTSZ, NCSTN, TFRC, GNS, P3H1, GBA1, SIL1, SEMA4D, CYBB, CTSG, CDC50A, POGLUT2, ELANE, STK10, ERAP2, CD4, HSP90B1
Column: 13361_2018_1938_MOESM2_ESM.xlsx-Table_S1-Unnamed_2
Caption: the four fractions, 352, 535, 942, and 797, glycopeptides were identified, respectively (Supplementary Tables **S1**)  (XLSX 1843 kb)

Genes (263): ITPR1, IGF2R, LAMP2, SLC15A4, CD48, MEGF8, TOR1AIP2, MCEMP1, DPP7, EEF1A2, GNS, SEMA4A, PILRA, IL17RA, NEMP1, SLC39A6, RNF13, SEMA7A, NOTCH1, POFUT2, NABP2, SUN1, TMEM131, TM2D3, PLOD1, PTPRC, ITGA6, CD82, LAMC1, HNRNPUL1, H6PD, RNASE2, GGT1, ITGA2B, CTSL, TPSAB1, PGAP3, IL2RG, GCNT1, CD101, TLR2, CD63, PLBD2, CR1, CST7, MAN2B2, BTD, EDEM3, PLAUR, ITGAL, VSIR, INSR, GRN, BST2, CHSY1, HLA-B, ACP3, LILRA2, ARID1A, TOR1B, TMED9, AZU1, SERPINA1, RCN1, FCGR1A, LMF2, IDUA, ACP2, PFN1, VNN1, IL33R, EDEM1, CLN5, CD55, CTSB, HPR, CHST12, COLGALT1, MLXIP, SSR2, CHST11, FAM234B, MPZL1, CLPTM1L, LOC102724197, BSG, TMEM87A, SLC3A2, NCLN, ITGB1, FABP5, GGTLC1, EEF1A1, ATF6B, GLB1, TMED4, HSP90AB1, ICAM3, P3H1, CCNK, OSTM1, PNN, ADGRG3, CLEC12A, SEL1L, POGLUT1, ATP6V0A2, GUSB, BST1, HP, GALNS, CD53, CD44, TTC17, HLA-A, MPO, ARSB, CR1L, HEXB, STIM1, HSP90B1, CYBB, PIGN, CTSG, PPIB, RNASET2, GGTLC2, TTYH3, MANBA, TM2D1, ASAH1, PLOD3, PSAP, PLXNB2, ITGAM, TSLIG3A, SPPL2A, HLA-C, PRCP, PRKCSH, M6PR, SEMA4D, NOMO3, ANO6, GLG1, NOMO2, ARID2, ITPRIP, STT3B, SSR1, CTSZ, CDC50A, IKBIP, APLP2, LIPA, NEU1, TMEM245, TPSB2, CD33, STT3A, SCARB2, GOLM1, TPP1, ATP6AP1, CEACAM6, TOR4A, CD69, SIGLEC10, PECAM1, ST3GAL1, IL6R, HSPA13, SIGLEC5, GTF2A1, GAPDH, IFI30, MNDA, FUT4, SIGLEC14, ALCAM, CPD, WDR33, MAN2B1, GNPTG, CEACAM1, PRG2, UBQLN1, P2RX4, TXNDC5, SUN2, TLR9, ECE1, PBXIP1, CTSD, ITGB2, LAMP1, ATRN, ITGA4, APMAP, CTSC, PLD4, HEXA, ELANE, FOXK1, PPT1, MIA3, TOR1AIP1, GXYLT1, SORL1, HS6ST1, RNPS1, NUP210, THBS1, FCAR, NECTIN1, GOLM2, CRELD2, ERAP2, HYOU1, KIAA0319L, TFRC, ERO1A, NAAA, CD47, TSPAN3, POGLUT3, PRTN3, CREG1, EPX, GBA1, BPNT2, LRG1, SLC12A6, LRPAP1, SIN3A, CD68, PCYOX1, QSOX2, PLXNC1, ITGAX, PIGT, SIL1, CD59, NOMO1, TIMP1, SLC1A5, WAC, PPIA, GLA, WIPF1, ADAM10, ADAM17, CHPF2, ANPEP, RPN2, LNPEP, TGFB1, CKAP4, TM9SF3, CLDND1, MARCKS, P4HA1, NCSTN
Column: 13361_2018_1938_MOESM2_ESM.xlsx-Table_S2-Unnamed_2
Caption: the four fractions, 352, 535, 942, and 797, glycopeptides were identified, respectively (Supplementary Tables **S1**)  (XLSX 1843 kb)

Genes (406): APMAP, VNN1, ITGA2B, CNBP, SIGLEC11, SEMA4A, LRIG2, SUN1, GNPTG, CLU, NOTCH2, TRIO, CPD, WIPF1, NOP56, YTHDF2, MAN2B2, TWSG1, EVI2A, CD69, FAM20B, SFPQ, HEXB, GOLM1, GGTLC2, OS9, ICOSLG, BST1, CD79A, NECTIN1, M6PR, EFCAB14, FCGR1A, ERMP1, LMF2, BTN3A2, FN1, NABP2, MCEMP1, B4GALT3, SLC15A4, ST3GAL4, P4HA1, CD63, ERLIN2, EMILIN2, FAS, ENPP4, LAMC1, EIF1B, NOMO2, TGOLN2, EMC1, MEGF9, CD33, SCARB2, QSOX2, NCR3LG1, DPP7, BPNT2, TMED9, CTSV, TMEM248, FCAR, PTPRJ, GOLM2, HEXA, DSG2, PLXNB2, FAM234B, ATP6AP1, FUCA1, ASIC1, HLA-B, BSCL2, MAN2A2, CHST11, TM2D1, PKD2, AGA, TMEM59, MGAM, LILRA2, VSIR, GGT1, PRTN3, TGFBR1, CD82, TMEM87A, GGH, MGAT5, ITGB7, MYCBP2, LAMP2, LRG1, LDLR, HLA-E, ITPRIP, GLB1, HS6ST1, ITGA6, CD46, ADAM17, EDEM1, HLA-A, IFI30, ITGB2, CST7, HMGB1, MAN2B1, CANT1, CR1, JAG1, SEL1L, SUSD1, SLC39A10, TGFB1, ARSB, GNS, TTYH3, ERAP2, CRELD2, TXNDC11, INSR, ATF6, NRCAM, UGGT2, CLN5, PGAP6, PLOD3, CD300LF, PNPLA6, ACP3, PFN1, LRP10, B3GNT2, SLAMF6, NOMO1, TMEM259, TNFRSF1A, PLIN4, PPIA, ITGB1, RNF13, ERLIN1, MGAT4B, RALY, OSTM1, SLC39A6, ALCAM, F3, CSF2RA, THBS1, IGF2R, HP, NCSTN, TM9SF3, BST2, SIGLEC14, ADAM15, CD151, PIGG, LPL, STT3B, CLPTM1L, ITPR1, CLEC12A, ICAM1, CTSD, ITGA4, TMEM245, EVI2B, MPZL1, LNPEP, POGLUT1, VASP, CD302, RNASE6, NOTCH1, ITGAX, COLGALT2, TOR1AIP1, GLG1, GALNS, NONO, CSF2RB, PILRA, C1RL, SIRPB1, CD4, TOR1AIP2, ACP2, SUN2, HSP90B1, C19orf38, CNNM3, LOC102724197, ST3GAL1, POMK, ST14, NEMP1, BSG, EMID1, PTTG1IP, STT3A, GAA, APP, SLC3A2, LY75, HS2ST1, CD58, ADGRE2, IL17RA, SIRPA, PTPRC, CD44, GRN, PLAUR, GBA1, ERO1A, ST8SIA4, MTPN, IL6R, FABP5, HPR, RNPS1, DNASE2, NOMO3, SEMA7A, KIAA0319L, B4GAT1, CD48, SIL1, IGF1R, CHSY1, SLC43A3, ICAM3, TPP1, STMN2, AZU1, SUCO, EIF1, CSGALNACT2, CD14, TM2D3, LIPA, PRKCSH, LTBR, GUSB, SELPLG, CEACAM6, CALU, ABCA2, VAPA, ADAM9, HSP90AB1, TOR4A, BTN3A3, HYOU1, PBXIP1, IL33R, ELANE, ANPEP, ADGRE1, ATP1B3, EVL, PLXND1, CHST12, SELL, FAM234A, HLA-C, PLOD1, TMX3, GLT8D1, GNPTAB, PSAP, SPPL2B, ECE1, ANO6, TNFRSF8, PPIB, ENO1, POGLUT3, CD47, THBS3, CEACAM8, GCNT1, CD59, TOR2A, TSPAN14, SIGLEC5, IFNAR1, PDIA3, TPSAB1, ASAH1, ANGPTL6, SYPL1, EPX, ALG9, NUP210, HNRNPUL1, MNDA, ITGAL, LFNG, CPT1A, ICAM2, CTBS, MIA3, PLPP1, SEMA4D, NPC2, ECM1, FUCA2, TMEM156, IFNGR1, MBTPS1, SIGLEC6, TIMP1, CTSB, PRG2, SERPINA1, CREG1, CR1L, LRP1, CTSG, MPO, TFRC, CHPF2, SRPRA, TLR9, ABCA7, NAGLU, APLP2, CPVL, CTSC, CRTAP, TMEM131, NPC1, TTC17, GALNT3, MFNG, ITGAM, NEU1, PODXL2, HSPA13, PLBD2, CD163, NRROS, SORL1, P2RX1, SLC1A5, CNOT3, PLXNC1, STMN1, SCAP, CDC50A, MEGF8, FUT4, GXYLT1, PTGFRN, TPSB2, PRNP, ADAM10, CTSL, METTL9, LAMP1, SLC7A1, ALB, LRPAP1, GLMP, GLA, PLD4, BTN3A1, NPTN, GGTLC1, RNASET2, ATRN, TLR2, NRP1, TMEM87B, CD83, TMED4, GAPDH, TMEM181, CD55, SIGLEC10, CYBB, CD53, CEACAM1, FAT1, SPPL2A, SIGLEC16, ITGAV, PCYOX1, PECAM1, LAIR1, SSR2, PIGN, ENTPD1, ATF6B, ITGA5, PRCP, RNASE2, GALNT6, TSPAN3, PPT1
Column: 13361_2018_1938_MOESM2_ESM.xlsx-Table_S3-Unnamed_2
Caption: the four fractions, 352, 535, 942, and 797, glycopeptides were identified, respectively (Supplementary Tables **S1**)  (XLSX 1843 kb)

Genes (338): FBN2, SORL1, CEACAM1, CD44, PLAU, CD79A, STT3B, OSTM1, CR1, FLT3, TOR1AIP1, LRG1, ERLIN2, NTRK1, CNBP, PLD4, ADAM15, SLC39A14, HS2ST1, PPT1, CTBS, SEL1L3, MCOLN1, OSCAR, EFCAB14, SLAMF6, NPTN, LY75, TLR2, TMEM87A, SLCO4A1, CEACAM8, ADGRE2, EEF1A1, LRRC8C, NOTCH1, DNASE2, PSAP, PLXND1, VNN1, SUSD1, HYOU1, HEXA, PLPP1, PRNP, CREG1, TMEM181, ITGB1, SLC1A4, RNASE6, NPC2, VASP, CD163, ICAM1, GOLM1, CD82, ERAP2, MEGF8, CNNM3, CCDC126, BTN2A1, GRN, GLT8D1, EDEM1, ACTG1, ITGA5, STT3A, FAM234B, HLA-C, SLC15A4, B4GAT1, SIGLEC5, C1orf159, SIL1, SPPL2A, SLC7A1, CLEC12A, DSG2, ELANE, EEF1A2, PTPRJ, CHST11, CPT1A, SLC2A1, ICAM2, TXNDC15, GOLM2, INSR, SIDT2, IL33R, CPD, CR1L, ST3GAL4, S1PR4, TM2D3, FCGR1A, GALNT3, MGAT5, SLC3A2, P2RX1, MR1, PLXNC1, ITGAL, CYBB, CD302, GLMP, ASAH1, NCSTN, ENPP4, GLG1, TFRC, MPZL1, TSPAN3, ECE1, ATP6V0A2, TXNDC11, HP, MGAT3, SPRING1, SYPL1, IL27RA, CD46, PECAM1, ICOSLG, APP, CLN5, FAM20B, MNDA, ICAM3, CDC50A, IGF2R, SFPQ, UNC5B, SSR2, SCAF4, HLA-A, CD53, RNASET2, SIRPB1, ANPEP, IL10RB, CSF2RA, SIGLEC14, PLAUR, TMED4, SLC12A6, CD55, IPO9, C1RL, TNFRSF1A, OS9, LAIR1, MEGF9, CLCN3, SIRPA, TMEM87B, ANO6, PLOD1, EMP3, EMB, C11orf24, NUDCD2, ASIC1, VSIR, SUCNR1, PANX1, LDLR, RFNG, BPNT2, CD300LF, ATRN, BST1, ITGB7, LAMP1, FCAR, GNS, SLC1A5, SEMA4A, ACP3, PTGFRN, GPR180, SIGLEC10, CD58, TLR9, JAG1, ATP1B1, MFNG, ALCAM, SLC43A3, CHST12, SPPL2B, SELL, STIMATE, LILRA2, PRKCSH, QSOX2, ITFG1, CD63, PRTN3, CD244, IL18R1, SLCO4C1, PODXL2, GGT1, RNF149, TM2D1, IL6R, SERPINA1, TIMP1, PVR, BSG, C19orf38, MPO, SLC29A1, TNFRSF1B, GLB1, MAN2B1, ST3GAL1, PLXNB2, TMEM248, CLDND1, RNASE2, SLC28A3, CD33, NHLRC3, ENTPD7, ACTB, TGFB1, SLC4A7, CD83, LMBRD1, ABCA2, MGAT4B, ITPR1, SCARB1, NPC1, MILR1, HLA-B, LRP1, CD69, ENTPD1, TFR2, ITGAX, GLA, SCARB2, SLC39A8, IFNAR1, UNC5C, MBTPS1, ADAM17, LIPA, FUCA2, RNF13, CTSC, SLC12A9, TMEM156, SEMA4D, POTEE, LAMC1, PNPLA6, IGF1R, ABCA1, MRC2, ADAM9, MAN2B2, EVI2A, P2RY11, ATP6AP1, CD48, ATP1B3, TSPAN31, GPR107, MAN2A2, WIPF1, CLU, ITGAM, TGOLN2, NUP210, TM9SF3, MCEMP1, LNPEP, CD47, SUN1, GUSB, PRG2, M6PR, NCR3LG1, SLC11A2, PILRA, GGTLC2, PKD2, CD37, SELPLG, TMEM59, NAGLU, MGAM, BST2, ITGA4, AZU1, ACP2, IFNGR1, LOC102724197, CTSD, LTBR, HSPA13, SLC44A2, SLC8B1, PTPRC, GGTLC1, SLC39A6, TTYH3, NECTIN1, RELT, TSPAN14, CEACAM6, LINGO3, KCNE3, GCNT1, ITGB2, IL1RAP, EPX, B3GNT2, HPR, FAS, ERO1B, ERLIN1, RXYLT1, PDIA3, CST7, DCBLD1, CD151, PRCP, CD59, LAMP2, TMED9, FAM234A, IL17RA, GBA1
Column: 13361_2018_1938_MOESM2_ESM.xlsx-Table_S4-Unnamed_2
Caption: the four fractions, 352, 535, 942, and 797, glycopeptides were identified, respectively (Supplementary Tables **S1**)  (XLSX 1843 kb)

Genes (59): SSR2, PCYOX1, PIGN, TMEM106B, RCN1, ERAP2, RNASET2, PLOD3, CD68, MPO, PSAP, GRN, ADAM10, ERO1A, ELANE, CLPTM1, EPX, P3H1, TOR1AIP2, SORL1, LAMP2, DNAJB11, TFRC, SCARB1, ITGB2, M6PR, STT3B, ATRN, P2RX4, BSG, NUP210, GBA1, RNASE2, TMED9, CYBB, TIMP1, ANPEP, PTPRC, TMEM131, IGF2R, CLPTM1L, LIPA, PLAUR, APMAP, HYOU1, DNASE2, CTSD, ITGAM, HSP90B1, CD47, PTPRJ, NCLN, NCSTN, SSR1, NOMO2, STT3A, TTC17, LAMP1, NEMP1
Column: 13361_2018_1938_MOESM2_ESM.xlsx-Table_S15-Unnamed_8
Caption: the four fractions, 352, 535, 942, and 797, glycopeptides were identified, respectively (Supplementary Tables **S1**)  (XLSX 1843 kb)

Genes (88): PIGN, TLR9, TM2D3, HSPA13, APMAP, SEMA4D, APLP2, TOR1AIP2, HYOU1, ERAP2, GBA1, PSAP, CDC50A, NCLN, PRG2, SLC12A6, LMF2, CLPTM1L, PLOD1, ELANE, ADAM17, SORL1, LAMP1, TMEM131, NEMP1, MPO, NOMO2, MIA3, GLA, TMED4, MAN2B1, PLXNC1, ASAH1, VSIR, IL17RA, TMEM245, IGF2R, HSP90B1, CD47, GXYLT1, CD68, SUN2, TSPAN3, EPX, PTPRC, RNASE2, SSR2, ADAM10, BST1, LAMP2, SIGLEC10, ITGA4, SUN1, PCYOX1, TIMP1, GUSB, ITGB2, CD63, IDUA, NCSTN, PLOD3, CYBB, ERO1A, TMED9, ANPEP, LIPA, M6PR, POGLUT1, CPD, TOR1AIP1, PPT1, CREG1, P2RX4, CRELD2, CLEC12A, CTSD, SIGLEC14, TOR4A, ITPRIP, GRN, ITGAL, GNS, TFRC, BSG, ECE1, SSR1, TOR1B, NUP210
Column: 13361_2018_1938_MOESM2_ESM.xlsx-Table_S16-Unnamed_8
Caption: the four fractions, 352, 535, 942, and 797, glycopeptides were identified, respectively (Supplementary Tables **S1**)  (XLSX 1843 kb)

Genes (135): NRROS, GRN, ITGB1, TM2D3, NPTN, HSP90B1, TOR4A, ITGA6, PPIA, SYPL1, B4GALT3, TIMP1, GLA, IGF1R, HYOU1, TMEM245, EMC1, PLOD1, HSPA13, PTTG1IP, ITGAM, LIPA, ITPRIP, OS9, STT3B, EMILIN2, PCYOX1, LRP1, ERAP2, CREG1, TMED4, GBA1, SUN2, CLPTM1L, TM2D1, TOR1AIP1, SUSD1, RNASE2, ERLIN1, TFRC, SIGLEC6, ATRN, CRTAP, ANO6, PRKCSH, AGA, SPPL2B, TMX3, OSTM1, LMF2, SLC7A1, MIA3, PRG2, MAN2B2, PTPRC, LAMC1, ATF6B, ITGB2, NCSTN, CPT1A, PLAUR, CYBB, INSR, PLOD3, MPO, BSG, PIGN, CEACAM6, ST3GAL4, CRELD2, ANPEP, CTSB, ADAM10, IGF2R, POGLUT1, CHST12, SCARB2, LAMP1, SUN1, HLA-E, CHST11, TMED9, CD47, CST7, MFNG, RNASET2, EVI2A, ABCA2, CPD, SUCO, SSR2, STT3A, UGGT2, SEL1L, CDC50A, SIGLEC10, TMEM131, CLN5, GLT8D1, EPX, MPZL1, HS2ST1, CTSD, PSAP, MAN2B1, ITGAX, IL17RA, M6PR, PNPLA6, APMAP, ITGAV, ENPP4, GUSB, EDEM1, ERO1A, HEXA, TM9SF3, TOR1AIP2, SIGLEC5, GNS, GXYLT1, NUP210, ITGA4, NOMO2, ACP2, SLC39A6, GGH, FN1, LILRA2, APLP2, TLR9, LAMP2, SORL1, CD63, COLGALT2
Column: 13361_2018_1938_MOESM2_ESM.xlsx-Table_S17-Unnamed_8
Caption: the four fractions, 352, 535, 942, and 797, glycopeptides were identified, respectively (Supplementary Tables **S1**)  (XLSX 1843 kb)

Genes (36): RNASET2, PTPRC, IGF1R, MPO, PRG2, GLT8D1, ERAP2, LAMP2, SLC39A6, SORL1, GRN, ITGAM, IL17RA, ITGB2, CPT1A, GUSB, CD63, BSG, NCSTN, MGAT3, EDEM1, IGF2R, LTBR, CHST11, INSR, M6PR, PLXNC1, RNASE2, HYOU1, GNS, ADAM17, LAIR1, NUP210, GCNT1, PLOD1, SSR2
Column: 13361_2018_1938_MOESM2_ESM.xlsx-Table_S18-Unnamed_8
Caption: the four fractions, 352, 535, 942, and 797, glycopeptides were identified, respectively (Supplementary Tables **S1**)  (XLSX 1843 kb)

Genes (15): XAGE3, MGAT2, UBAP2L, SIN3A, HYOU1, TGOLN2, TPP1, GALNT6, LRRC8C, GRN, YIPF3, RNASE2, NECTIN1, CUL4B, SUCO
Column: 13361_2018_1938_MOESM2_ESM.xlsx-Table_S19-Unnamed_2
Caption: the four fractions, 352, 535, 942, and 797, glycopeptides were identified, respectively (Supplementary Tables **S1**)  (XLSX 1843 kb)

Genes (221): CSGALNACT1, CHST8, XYLT2, ALG14, POMT1, GCNT4, B4GALT4, FUT4, RPS27A, ACTB, ST8SIA5, SLC35D4, CHST13, SLC35B2, ALG1, POFUT3, ST8SIA4, DPM2, NDST4, LFNG, ST6GAL1, ALG5, B3GALT2, PGF, GAL3ST4, PIGU, ST6GALNAC4, ALG10B, FKRP, GALNT6, B4GALT1, EXTL1, PIGQ, B3GNT6, B3GALNT2, ST3GAL3, PIGB, GALNT12, GALNT5, LARGE1, ST3GAL1, B3GALT1, PIGL, GALNT7, RPLP0, GALNT2, FUT6, FUT5, POMK, SLC35B1, QTGAL, ALG9, POMGNT2, CHST11, EOGT, CHST4, GCNT3, CHST6, LARGE2, GALNT1, B4GALT6, B3GALNT1, CSGALNACT2, HS3ST2, HS2ST1, MGAT3, ST8SIA3, B4GALNT4, FKTN, PPIA, PIGP, CHST7, HAS2, B4GALT7, GALNT4, PIGV, GALNT14, ALG10, ST6GALNAC5, GALNT9, CHST3, PIGK, XXYLT1, MGAT5, EXTL2, FUT8, ST6GALNAC3, MGAT4B, GAL3ST1, GALNT17, PIGN, POMT2, FUT2, POFUT1, HS3ST1, DPM1, SLC35D2, A4GNT, MGAT4A, PIGT, XYLT1, ST6GAL2, HSP90AB1, UST, GAL3ST2, GCNT1, DPM3, B4GALNT1, SLC35C1, CHST12, B3GALT6, ALG3, UGCG, HPRT1, GALNTL5, FUT9, ALG8, ST3GAL5, C1GALT1, GAL3ST3, FUT1, ST3GAL6, CHST1, POFUT4, EXT2, GALNT8, HS3ST6, B4GALNT2, HAS1, PIGZ, CHST5, SLC35A2, ZNF177, GALNT11, SLC35A3, GALNT3, FUT7, B3GAT3, GALNT16, PIGF, GALNT18, B3GALT5, B3GAT1, B3GNT2, PIGC, EXTL3, B4GALT3, CHPF, PDCD6, ST8SIA2, SLC35B3, PIGS, HS3ST5, HS6ST3, ST6GALNAC6, POGLUT1, SLC35A1, MFNG, B4GALNT3, SLC35B4, PIGX, B2M, RFNG, A4GALT, CHST10, CHST2, B3GNT8, PIGM, PIGA, POMGNT1, GBGT1, GALNT13, MGAT2, GUSB, B3GNT4, FUT3, TFRC, EXT1, ST6GALNAC1, ALG2, HS3ST3B1, GALNT10, GXYLT1, PIGH, PIGG, NDST1, CHST9, ALG6, NDST3, B4GALT2, SLC35D1, C1GALT1C1, DPAGT1, HAS3, GXYLT2, GALNT15, GAPDH, ST6GALNAC2, POFUT2, ST8SIA1, HS6ST2, NDST2, HS3ST4, B3GNT5, B3GNT7, HS6ST1, B3GNT3, MGAT5B, ST3GAL4, ALG12, CHSY1, RPL13A, HS3ST3A1, B4GAT1, ST3GAL2, MGAT1, B4GALT5, OGT, B3GAT2, PIGO, UBC
Column: 13361_2018_1938_MOESM2_ESM.xlsx-Table_S22-Supplementary_Table_S22_Expression_of_glycosyltransferase_genes_in_HL-60_cells_from_data_GSE36133_from_the_Cancer_Cell_Line_Encyclopedia; 13361_2018_1938_MOESM2_ESM.xlsx-Table_S22-Unnamed_4; 13361_2018_1938_MOESM2_ESM.xlsx-Table_S22-Unnamed_6
Caption: the four fractions, 352, 535, 942, and 797, glycopeptides were identified, respectively (Supplementary Tables **S1**)  (XLSX 1843 kb)

Genes (503): CD14, CD82, GALNT6, CD63, GALNS, ADAM10, PIGT, SEMA4A, PLAUR, CTSL, M6PR, NPC1, ARSB, ADGRE2, SUCO, STIMATE, HLA-A, CEACAM1, MGAM, ICAM3, CST7, ALG9, SLC3A2, FUT4, TM2D3, ABCA2, TMEM245, MILR1, THBS3, KIAA0319L, CTSZ, CLCN3, HS2ST1, EMC1, FN1, TMEM131, SLC7A1, SORL1, BTN2A1, EMID1, FBN2, TMX3, IL27RA, CLEC12A, HLA-C, TMEM181, MIA3, PPIA, ITGAX, TGFB1, FAM234A, LRPAP1, RNASE2, FAS, SEL1L, TOR2A, SLC12A6, TPSAB1, ACP3, RCN1, CD33, APP, TOR1B, JAG1, PLOD3, HLA-E, PCYOX1, TXNDC11, CD58, NAAA, ATP6V0A2, PLD4, NUDCD2, BSCL2, ITGA2B, RNASE6, IL18R1, CEACAM6, CD53, LPL, NPTN, NECTIN1, SUN1, ERO1A, NRP1, PODXL2, SCAP, PRKCSH, DPP7, GLA, SLC1A5, ADAM9, SUSD1, IGF1R, TFR2, NOMO1, HSP90AB1, SLC44A1, TSPAN31, AZU1, C11orf24, PILRA, ITPR1, ACP2, POMK, TFRC, CD69, QSOX2, CD302, CTBS, LDLR, P2RX1, IGF2R, MAN2B1, MBTPS1, LY75, MAN2A2, EDEM1, SIRPB1, PLXND1, SLC12A9, TSPAN3, CD46, DSG2, NPC2, NRROS, TWSG1, CTSG, KCNE3, PLPP1, BTD, PGAP6, CD163, GBA1, NCSTN, MEGF8, ERAP2, TMEM59, PFN1, CD37, GNPTG, PRNP, TXNDC5, PIGG, GNPTAB, CALR, MR1, PIGN, TXNDC15, NAGLU, EEF1A1, IL2RG, ICAM2, STT3B, CLN5, ITGA5, HP, POGLUT1, CRELD2, STIM1, SLC28A3, ASPH, FAT1, ATF6B, CHSY1, SUCNR1, GNS, EMP3, PTGFRN, ECM1, TMEM87A, SLCO4C1, MFNG, RPN2, TOR1AIP1, SLC29A1, PKD2, ATP1B3, CANT1, IFNGR1, GCNT1, FCAR, CHST12, TIMP1, MGAT3, EDEM3, CYBB, B4GAT1, PVR, TSPAN14, CPT1A, ATP6V0E1, LIPA, PRTN3, VNN1, HEXA, CLDND1, SCARB2, PECAM1, BST2, CTSV, NRCAM, ITGAV, MAN2B2, P4HA1, ST8SIA4, SLC39A6, B4GALT3, PRG2, RNF13, CD151, TNFRSF1A, GAPDH, C1orf159, MPO, SRPRA, TPP1, FAM234B, B3GNT2, CD55, ITGB2, EMB, ENO1, ATRN, PSAP, PNPLA6, TGOLN2, GLMP, CHST11, GUSB, LAIR1, DCBLD1, BTN3A1, EVI2B, SLC2A1, C19orf38, TGFBR1, IFI30, CDC50A, SPRING1, SIRPA, NOP56, CD4, POGLUT2, ICOSLG, HPR, GGTLC1, CTSB, CR1L, TMED9, P2RX4, ITGAM, ITGB1, ELANE, AGA, BPNT2, MGAT4B, TMEM259, IL6R, LMF2, POGLUT3, UGGT2, PBXIP1, ERLIN2, CREG1, LAMP1, NOTCH1, TM9SF3, BSG, SEMA4D, SPPL2A, SIL1, POFUT4, SLAMF6, CD101, PLOD1, ABCA7, IFNAR1, ITPRIP, LRP10, SEL1L3, LRIG2, SLC15A4, IL10RB, HS6ST1, S1PR4, SSR2, UNC5C, LRG1, LMBRD1, OSTM1, CSGALNACT2, METTL9, DNAJB11, LILRA2, PPIB, HMGB1, RXYLT1, INSR, RNF149, HYOU1, PLXNC1, CR1, ADAM15, LFNG, FCGR1A, SLC11A2, EMILIN2, SERPINA1, GALNT3, PLBD2, ICAM1, ATF6, CD44, PTPRJ, CCDC126, SLC44A2, EFCAB14, TMEM248, FAM20B, CD68, CLPTM1L, CLU, ADGRE1, ST3GAL1, IDUA, TMEM106B, ITGB7, IL33R, IL1RAP, RNASET2, BST1, MTPN, CD244, SIDT2, RELT, SLC39A10, THBS1, PLXNB2, TM2D1, GLB1, F11R, MANBA, TTC17, ALCAM, EVI2A, SEMA7A, ENTPD7, FUCA2, ATP6AP1, SLC39A8, SLC39A14, SPPL2B, HLA-B, LINGO3, ITGAL, NOMO3, GGT1, MEGF9, MCEMP1, IKBIP, VSIR, GGH, SLC1A4, TNFRSF8, OS9, SUN2, TTYH3, ADAM17, ITFG1, CLPTM1, SELL, CD47, PLAU, SPCS3, APMAP, PTTG1IP, CD48, CNNM3, ERLIN1, PRCP, MCOLN1, GGTLC2, SIGLEC14, PTPRC, CPVL, EIF1, PDIA3, SCARB1, GLG1, CD79A, FUCA1, SLC43A3, ANGPTL6, LRP1, CSF2RB, POFUT2, VAPA, GPR107, LNPEP, TNFRSF1B, GOLM1, IL17RA, GXYLT1, GAA, CTSD, ITGA4, NCLN, ABCA1, GRN, PPT1, NCR3LG1, CHPF2, BTN3A2, CD83, GPR180, ASAH1, C1RL, NOMO2, COLGALT2, SELPLG, H6PD, SLCO4A1, OSCAR, GLT8D1, ANO6, LAMC1, STMN1, NEMP1, P3H1, SIGLEC11, ATP1B1, LTBR, SIGLEC5, LAMP2, SYPL1, ASIC1, STT3A, FABP5, FLT3, PGAP3, CRTAP, LMAN2, NOTCH2, FKBP7, ST3GAL4, CSF2RA, HSPA13, EPX, ITGA6, TPSB2, LOC102724197, SIGLEC10, HSP90B1, CALU, COLGALT1, TMED4, CD300LF, EIF1B, SIGLEC6, LRRC8C, CNBP, TMEM156, CTSC, MPZL1, OGFOD3, TOR4A, ERO1B, TMEM87B, DNASE2, STMN2, ANPEP, ERMP1, MRC2, SSR1, ENPP4, APLP2, TLR9, NUP210, HEXB, GOLM2, TOR1AIP2, P2RY11, CD59, NTRK1, ADGRG3, TLR2, CPD, F3, UNC5B, BTN3A3, RFNG, MGAT5, NHLRC3, CEACAM8, SIGLEC16, NEU1, SLC4A7, ENTPD1, ECE1, PANX1, SLC8B1, ST14
Column: 13361_2018_1938_MOESM2_ESM.xlsx-Table_S23-Unnamed_2
Caption: the four fractions, 352, 535, 942, and 797, glycopeptides were identified, respectively (Supplementary Tables **S1**)  (XLSX 1843 kb)

Paper: PMC6004004
